Paper: PMC6837845
Source: Rummagene, which extracts columns of genes from supplementary tables. Genes are given as human symbols even where the study used another organism, and not in the table's order.

Column: elife-49501-supp2.docx-0-PRIMER
Caption: gene 36B4 and was analyzed in duplicate. Primers used for real-time PCR are in **Supplementary file 2**  QPCR primers used in this study
Genes (20): ELOVL3, AQP7, FABP4, EPHX1, DIO2, MPZL2, PPARGC1A, OTOP1, NR2F6, UCP1, ADRB3, PRDM16, TLE3, SLC27A2, PLIN1, PPARA, ADIPOQ, CIDEA, PM20D1, ELOVL6
